Paper: PMC13516225
Gene lists read by software from the paper's tables and supplementary files (Rummagene). Names were converted to human gene symbols, whatever the organism studied; row order is not kept.

Column: v1.xml-Table_2-Unnamed_0
Genes (6): F8, F5, F2, F3, F7, ATP5PF
